Source: Rummagene, which extracts columns of genes from supplementary tables. Genes are given as human symbols even where the study used another organism, and not in the table's order.

Genes (1449): AACS AATF ABCB10 ABCB7 ABCE1 ABHD10 ABI3 ABRACL ABRAXAS1 ACOT8 ACOX3 ACTR2 ADA ADAT2 ADGRF5 ADGRG2 ADGRG4 ADHFE1 ADORA2A ADPRHL1 ADRA2C ADRB1 ADTRP AEN AGL AGR2 AGXT AHCTF1 AHI1 AIFM2 AIG1 AKR1A1 ALDH6A1 ALDH7A1 ALG1 ALG14 ALG2 ALG3 ALKBH3 ALKBH8 AMBRA1 AMDHD2 AMFR AMMECR1 AMN ANAPC10 ANAPC13 ANAPC4 ANKRD1 ANKRD16 ANKRD22 ANKRD27 ANKRD66 ANKRD9 ANLN ANTXR2 ANXA7 APBB3 APIP APOA4 APOC3 APPBP2 AQP11 ARHGAP1 ARHGEF37 ARHGEF38 ARHGEF39 ARL14EP ARMC3 ARMH3 ART4 ASB1 ASB12 ASB7 ASNS ASPHD2 ASPN ASPSCR1 ASXL1 ATF2 ATG10 ATG3 ATG4C ATG5 ATIC ATMIN ATP1B1 ATP1B4 ATP23 ATP5MC3 ATP5PB ATP6V0E1 ATP6V1D ATP6V1E1 ATP6V1G3 ATXN1 ATXN10 ATXN3 AVPI1 B3GNT9 B4GALT7 BAG5 BAIAP2L1 BANP BATF BBOF1 BBOX1 BBS12 BCAS3 BCCIP BCL2L13 BCL2L14 BCLAF1 BCS1L BDH1 BEND2 BEND7 BFSP1 BFSP2 BHLHE22 BHLHE23 BID BIN3 BIRC5 BIRC7 BLVRA BLZF1 BMP4 BMPER BNIP1 BORCS5 BPNT2 BRAP BRD8 BRF1 BRF2 BRI3BP BRIP1 BTBD10 BTBD17 BTBD9 BUD13 C10orf71 C11orf96 C15orf62 C17orf67 C18orf21 C1QL3 C1QTNF6 C1orf21 C8G C8orf33 CA13 CA8 CABP2 CABP4 CABP7 CALB2 CALCOCO2 CALHM1 CALHM2 CALHM3 CALHM6 CAMK2N2 CAMKV CAPRIN1 CARD19 CARF CARHSP1 CASP2 CATIP CAV3 CBFB CBLIF CCDC112 CCDC122 CCDC137 CCDC148 CCDC150 CCDC170 CCDC177 CCDC181 CCDC28A CCDC69 CCDC77 CCDC83 CCDC85C CCDC93 CCN2 CCNA2 CCNG1 CCNG2 CCNH CCNJ CCNK CCSER2 CCT2 CCT4 CCT7 CD109 CD180 CD274 CD38 CD40 CD6 CD82 CD9 CDC26 CDC7 CDCA3 CDCA4 CDHR3 CDHR5 CDIP1 CDK2AP2 CDK7 CDK9 CDR2 CEBPZ CENPP CENPQ CEP120 CEP131 CEP20 CEP290 CEP43 CEP63 CEP68 CEP85L CEP89 CEP95 CFAP144 CFAP20 CFAP263 CFAP298 CFI CFTR CGRRF1 CHCT1 CHGA CHKA CHMP1B CHMP6 CHMP7 CHST1 CHTOP CIB2 CIMAP2 CINP CIPC CITED2 CIZ1 CKS1B CLBA1 CLCF1 CLDN11 CLEC2L CLEC3B CLIC3 CLN5 CLNS1A CLP1 CLPTM1L CLRN3 CLTB CLTRN CMKLR2 CMSS1 CMTR2 CNKSR1 CNP CNPPD1 CNTF COG6 COL10A1 COL9A1 COMMD8 COMMD9 COPS2 COPS8 COQ6 COX15 COX18 CPM CPOX CRAMP1 CRBN CREB3L1 CREG2 CRIPTO CROT CSRP2 CST7 CSTF3 CTNS CTR9 CTSH CUTC CWC15 CXCL12 CYB561A3 CYBA CYP11A1 CYP19A1 CYP20A1 CYP2U1 CYP7A1 DAGLA DAGLB DAP DBI DBX1 DCP2 DCPH1 DDB1 DDHD1 DDX18 DDX41 DDX59 DECR1 DEK DENND11 DENR DET1 DGKE DHCR24 DIO2 DLX6 DMTN DNA2 DNAAF1 DNAI2 DNAI3 DNAJC11 DNAJC15 DNAJC24 DNAJC27 DNAJC3 DNAJC5 DNAJC7 DNTTIP1 DOK3 DOK7 DONSON DPP7 DRC5 DRC7 DRC8 DTNBP1 DTWD1 DUS2 DUSP10 DUSP19 DUSP22 DYRK4 DZANK1 E2F1 E2F8 EAF2 ECHDC1 ECHDC3 EDN1 EDNRA EEPD1 EGF EHF EIF2AK3 EIF2S1 EIF3D EIF3I EIF3M EIF4E1B EIF4E2 EIF4G2 EIF5 ELMOD2 EMC3 EMCN EMILIN2 EMILIN3 EMX2 EN2 ENKD1 ENPP5 ENPP7 ENTPD2 ENTPD5 ENTPD6 ERCC3 ERCC6 ERH ERICH3 ERMP1 ESR2 ETFDH EVL EVX1 EXD2 EXOC3 EXOC3L4 EXOSC1 F3 F8 FAAP100 FAAP24 FABP2 FABP6 FABP7 FAF2 FAM114A1 FAM13A FAM168B FAM171B FAM181B FAM20A FAM222A FAM228B FAM237B FAM241A FAM3B FAM53B FAM76B FAM78A FAM89A FANCD2 FANCL FASTKD2 FBF1 FBXL14 FBXL7 FBXL8 FBXO15 FBXO39 FBXO45 FBXO9 FBXW5 FCHO1 FCSK FEN1 FERRY3 FETUB FEZF1 FGD5 FGD6 FGF1 FGF19 FGF2 FGF20 FGF5 FGFRL1 FH FHDC1 FITM2 FKBP6 FLAD1 FMN2 FN3K FNBP4 FNDC5 FOXC1 FOXC2 FOXL2 FOXN3 FOXRED2 FRK FRS2 FTH1 FUNDC1 FUT7 FXN GABARAPL2 GADD45B GADD45G GALC GALK2 GALNT5 GASK1B GATA5 GATD1 GATM GBF1 GBX1 GBX2 GC GCG GCH1 GCHFR GCLM GDAP1 GDE1 GDF6 GDPD2 GEM GEMIN8 GFER GFRA1 GGA2 GGNBP2 GID8 GIN1 GINM1 GJA3 GLDC GLMN GLOD4 GLT8D1 GMEB2 GMFB GMNN GMPPB GNA12 GNB1L GNG12 GNGT2 GNL3 GOLGA4 GOLGA5 GOLGB1 GOLM2 GOPC GORASP2 GOT1 GOT2 GPA33 GPALPP1 GPATCH4 GPBP1 GPBP1L1 GPD2 GPHN GPI GPN3 GPR137B GPR139 GPR143 GPR157 GPRC5B GPX3 GPX4 GPX8 GRAP2 GREM2 GRXCR1 GSKIP GTF2H5 GTF3C1 GTF3C3 GTPBP10 GTPBP8 GUSB H1-10 HADHA HAPLN2 HAT1 HAUS1 HEXD HGSNAT HHAT HIGD2A HIKESHI HINT3 HMGCR HMGN3 HNRNPA0 HNRNPDL HORMAD2 HOXD10 HP1BP3 HPF1 HPRT1 HPS3 HRG HRH2 HS1BP3 HSF4 HSF5 HSPB3 HSPB7 HTR1F HTR2C HTR6 HVCN1 HYAL3 ICA1 ICE1 IDH3A IDNK IFITM10 IFNGR1 IFT122 IFT140 IFT27 IFT54 IGF1 IGF2 IGFBP1 IGFBP3 IL12RB2 IL15RA IL22RA2 IL6ST ILF2 IMPACT INAFM2 INF2 ING3 INHBA INHBB INO80C INO80D INPP5J INTS13 INTS4 IPCEF1 IQCB1 IRF6 IST1 ITM2A ITM2B ITPK1 IVNS1ABP JARID2 JCHAIN JDP2 JKAMP JMJD8 JPT1 KARS1 KAT14 KBTBD8 KCNG3 KCNIP4 KCTD10 KCTD19 KDELR3 KIAA0513 KIAA1755 KIF23 KIF24 KLHDC3 KLHL11 KLHL21 KLHL36 KLHL38 KLHL8 KMT5A KNTC1 KRTCAP2 KY L3HYPDH LACC1 LACTBL1 LAMTOR2 LAYN LCP2 LETMD1 LHX8 LIFR LIN28A LIN52 LIPC LMAN2 LMO2 LMO4 LMO7 LNPK LPXN LRRC2 LRRC28 LRRC3B LRRC57 LRRC73 LRRC74A LRRC74B LRRD1 LSM14B LSM5 LSP1 LTO1 LY96 LYPD6B LYSMD2 MAD2L1 MADD MAFK MAN1B1 MAN2B2 MANSC1 MAP1LC3A MAP3K19 MAPDA MAPK8IP1 MARCO MARVELD1 MATCAP2 MAX MBD4 MCHR1 MCM10 MEAK7 MED18 MED19 MED6 METAP1D METTL24 METTL8 MEX3C MFSD2B MICALL1 MICU3 MID1IP1 MIF MIF4GD MIMS2 MIPOL1 MITF MKI67 MKLN1 MLF2 MLXIP MMAA MMP13 MN1 MNT MOB2 MOK MON1A MORN3 MPHOSPH8 MPHOSPH9 MPP4 MPV17L MRGBP MRM3 MRPL17 MRPL35 MRPL57 MRPS11 MRPS2 MRPS25 MRPS31 MRPS33 MSL2 MSL3 MSX2 MTFR2 MTHFSD MTMR12 MTNR1A MTPN MTRFR MTURN MTUS1 MTX2 MUC13 MUTYH MYC MYCBP2 MYCN MYCT1 MYD88 MYLK3 MYLK4 MYNN MYOCD MYOT NAA25 NAA35 NAA50 NAGPA NAPG NATD1 NAXE NBN NCOA4 NCOA7 NDE1 NDP NDUFA5 NDUFAF1 NDUFB10 NDUFB6 NDUFS8 NDUFV1 NECAP2 NEK1 NEK10 NEK4 NELFB NEU3 NEURL2 NEUROD1 NFAT5 NFKBIA NFKBIE NFRKB NFYB NGEF NHLRC2 NHP2 NIBAN2 NICN1 NINJ2 NKAIN1 NKAP NKIRAS2 NKX2-2 NKX2-3 NKX6-1 NMBR NME6 NOL9 NONO NOP16 NOPCHAP1 NOTUM NPNT NPR3 NPTN NPTX1 NPY NPY5R NQO1 NSG2 NSMF NSUN3 NUDT12 NUDT19 NUDT5 NUDT6 NUDT8 NUFIP1 NUP107 NUP153 NUP88 NXPH2 OAF OAT ODAD2 ODC1 OGFOD2 OGFOD3 OGFR OGN OGT OLFML1 OMD OPA1 OPN3 OR4E2 OR52B2 OR5J2 OR8D4 ORAI1 OSGIN1 OSGIN2 OSTM1 OSTN OTUD3 OVOL2 OXGR1 OXLD1 P2RX2 P2RX6 P2RX7 P2RY1 P2RY14 P2RY4 P4HB PAFAH1B1 PAK1IP1 PALMD PANX1 PANX2 PAQR3 PAQR9 PATL2 PAWR PAXX PCGF6 PCOLCE2 PCSK7 PCYT1A PDCD2L PDCD5 PDCD6 PDCD6IP PDCL2 PDE12 PDGFA PDHX PDLIM2 PDLIM7 PDXDC1 PDZD7 PEBP4 PERM1 PEX1 PEX16 PEX3 PEX7 PFN4 PGPEP1L PGRMC1 PHACTR4 PHAF1 PHB1 PHC2 PHF13 PHF21B PHF24 PHF3 PHF5A PHLDA1 PHLDA2 PHPT1 PHRF1 PHYH PI15 PID1 PIGQ PIK3R5 PITPNB PITX2 PKDREJ PKNOX1 PLA2G12A PLA2G2D PLA2G7 PLAU PLD4 PLEK PLEKHB1 PLEKHB2 PLEKHD1 PLK1 PMM1 PNLDC1 PNN PNPT1 PNRC2 POF1B POFUT4 POLE2 POLG POLG2 POLK POLR1B POLR1C POLR2E POLR3F POPDC1 POU1F1 POU3F4 PPA1 PPARGC1A PPCS PPP1R3B PPP2R3C PRADC1 PRDM15 PRDX1 PRELID3B PRMT7 PROM1 PRORP PRPF18 PRPF4 PRPH2 PRR14L PRR7 PRRG4 PRSS23 PSAP PSCA PSMA3 PSMC3 PSMD12 PSMD2 PSMD6 PSME3IP1 PSME4 PSPC1 PSTPIP2 PTAR1 PTGDS PTGER3 PTH PTPN2 PTTG1 PYROXD1 QNG1 QPCT QSOX1 R3HCC1 R3HDML RAB11FIP4 RAB1A RAB34 RAB3B RAB3IL1 RAB44 RAB9B RAD21L1 RAD51AP1 RAD51B RAD51D RAD9B RAG1 RALA RALB RAMAC RANBP1 RAP1GDS1 RAP2B RBBP8NL RBFOX1 RBIS RBM17 RBM25 RBM34 RBM48 RBM7 RBP3 RCC1 RCOR1 RD3 RD3L REEP3 REL RERG REXO2 RGS14 RGS9BP RHAG RHBDD2 RHCG RHOD RHOF RHOJ RIC1 RINT1 RIOK1 RIPK1 RIPPLY3 RLBP1 RMC1 RMDN1 RMDN3 RMI2 RND2 RNF11 RNF138 RNF141 RNF144B RNF146 RNF149 RNF150 RNF185 RNF2 RNF214 RNF34 RNH1 RNLS RPAIN RPAP3 RPIA RPL34 RPL6 RPL7L1 RPP38 RPP40 RPS13 RPS14 RPS8 RRP36 RRP7A RSKR RSL1D1 RSPH1 RSRC2 RTF1 RTP3 SAAL1 SACK1G SACK1H SAMD12 SAMD8 SAMSN1 SAP30 SAP30L SAR1A SAR1B SARDH SART3 SASH1 SAXO6 SCARB1 SCG2 SDHAF2 SEC16B SEC61G SELENOH SELENOI SELENOM SELENON SELENOP SELENOT SEMA4A SENP2 SENP5 SEPTIN7 SERAC1 SERPINA10 SERPINA7 SERPINB5 SERPINF1 SETD1B SETDB2 SFI1 SFRP2 SGSM3 SGTB SH3BGRL SH3PXD2A SHPK SHTN1 SIMC1 SIVA1 SIX1 SIX4 SIX6 SKA3 SLC16A5 SLC17A9 SLC19A2 SLC1A1 SLC1A2 SLC25A27 SLC25A28 SLC25A44 SLC29A3 SLC30A1 SLC30A6 SLC31A1 SLC35E3 SLC35H1 SLC37A3 SLC38A10 SLC38A11 SLC39A12 SLC39A8 SLC39A9 SLC67A1 SLC68A1 SLC7A6OS SLC7A9 SLF2 SLMAP SLU7 SLX4 SMAP1 SMIM14 SMIM19 SMNDC1 SMO SMTN SMYD2 SNAPC1 SNCB SNED1 SNF8 SNRNP25 SNRPF SNX16 SNX25 SNX9 SOCS2 SOCS6 SORBS3 SOWAHA SOX11 SOX18 SP5 SP9 SPATA4 SPI1 SPIC SPMIP4 SPMIP7 SPRED2 SPRY4 SRD5A2 SRD5A3 SREK1 SRP72 SRSF10 SRSF6 SS18 SSNA1 SSPN SSTR1 SSUH2 ST3GAL1 ST3GAL2 ST6GAL1 ST6GALNAC3 ST8SIA5 STAP1 STC2 STOM STON2 STRA6 STX7 SULT6B1 SUPT7L SUSD1 SVIP SVOP SYNDIG1L SYNJ2BP SYNPO2 SYTL3 TADA2B TAF15 TAF5 TAF7 TAF8 TAGLN3 TAL1 TAT TBCK TBX10 TC2N TCAIM TCF7 TCIM TCP1 TDP1 TDRD6 TEKT1 TEKT4 TELO2 TEPSIN TERF2IP TEX11 TFAP2E TGFB2 TGFB3 THOC1 THPO THUMPD3 TICRR TIMM21 TIMM9 TIPE3 TKFC TLCD5 TLX1 TMBIM1 TMC7 TMED5 TMEM109 TMEM114 TMEM120B TMEM126A TMEM132A TMEM138 TMEM141 TMEM144 TMEM14A TMEM156 TMEM171 TMEM174 TMEM181 TMEM198 TMEM216 TMEM229B TMEM231 TMEM237 TMEM242 TMEM258 TMEM26 TMEM35A TMEM45B TMEM51 TMEM62 TMPRSS6 TMX2 TNFAIP6 TNFRSF9 TNNC2 TNNI2 TOE1 TOMM6 TOR2A TP53I11 TPBG TPD52L2 TPI1 TPM2 TPPP3 TRADD TRAF3IP2 TRAF6 TRAPPC6B TRIL TRIM23 TRIM37 TRIP13 TRMT11 TRMT2B TRMT5 TRMU TSC22D1 TSC22D2 TSG101 TSPAN2 TSPAN32 TST TTC13 TTC19 TTC28 TTC38 TTC6 TTL TTLL11 TTYH2 TUBGCP4 TULP4 TVP23B TXLNA TXLNB TXNDC17 TXNL4B TYMS TYR U2SURP UBA5 UBALD2 UBE2B UBE2F UBE2Z UBFD1 UBL7 UBR7 UBXN10 UBXN2A UBXN4 UCP3 UFSP2 UIMC1 UMODL1 UNC50 UPP1 UPRT UQCR10 UROS USB1 USP30 USPL1 UTP25 UVSSA VAC14 VAPA VAPB VAT1 VGLL2 VIPR1 VPS18 VPS33A VPS39 VPS41 VPS51 VSTM2B VSTM5 VTA1 WAC WAPL WASHC1 WBP2 WDHD1 WDR12 WDR17 WDR18 WDR19 WDR36 WDR4 WDR48 WDR53 WDR77 WDSUB1 WEE2 WFDC2 WFS1 WIPI1 WIPI2 WNT6 WNT9B WT1 XAF1 XIAP XPR1 XRCC3 XXYLT1 YIPF3 YPEL4 YWHAQ YY1 ZAR1L ZBED4 ZBTB1 ZBTB16 ZBTB2 ZBTB25 ZBTB33 ZBTB34 ZBTB37 ZC3H12D ZC3H14 ZC3H15 ZCCHC24 ZDHHC1 ZDHHC14 ZDHHC15 ZDHHC2 ZFAND6 ZFP91 ZFYVE1 ZFYVE19 ZFYVE27 ZMAT5 ZNF281 ZNF318 ZNF319 ZNF384 ZNF385C ZNF395 ZNF410 ZNF438 ZNF503 ZNF622 ZNF800 ZNF804B ZNF839 ZP1 ZPR1 ZSWIM7 ZSWIM8
Column: 40104_2024_1016_MOESM24_ESM.xlsx-1_Goose_specific_genes_3D-Unnamed_3

Genes (164): AASS ABHD3 ABI3BP ACER3 ACKR3 ADPGK AP2M1 AP5Z1 ARF5 ARF6 ARL15 ARMC8 ASB4 AZI2 BACH2 BBS10 BCAT1 BCL2 BEND3 CBR4 CBX3 CD93 CDC40 CDC73 CDCP1 CDK1 CDKL1 CECR2 CEP85 CH25H CHERP CLHC1 CLN6 COASY CRTAP CTSE CYB5A CYGB CYTL1 DAG1 DBR1 DCAF7 DCDC2 DCK DDX55 DDX56 DGCR8 DNAAF4 DOC2B DRAM1 DRAM2 DTD1 DZIP1 EDF1 ERP44 EXOC8 FBXL4 FBXO8 FGF18 FLOT1 FRRS1 FYTTD1 GALE GALT GCN1 GCNT4 GSTK1 H2AC25 HGD HMOX2 HNMT HUNK ING2 IRF8 ITPKB KAT7 KCNJ1 KCNK5 KDM8 KNSTRN LCORL LRAT MCAM MESD MIPEP MKKS MPC2 MYO6 NCLN NDRG3 NECTIN3 NEFH NEMF NGLY1 NR1D2 PATZ1 PDXK PEAK1 PECR PHF12 PIANP PIF1 PIGL PLPPR1 PODXL POMT1 PPOX PRDX6 PRRX2 PSD4 PSTK PTAFR RAB8A RAB8B RABL3 RB1 RBCK1 RBM8A RCL1 RELL2 RWDD4 S1PR3 SCPEP1 SELENOO SGPP1 SLC31A2 SMIM7 SMS SOX9 SPRTN SRRD SRRM1 STRA8 SUMO2 SWI5 TAB1 TAF11 TANK TBCA TCEA1 THY1 TIMM10 TLR5 TMA16 TMPPE TPM1 TRAF2 TRAIP TRIP4 UBE2I UPK3A VCAM1 VPS11 VPS26C VPS52 VRTN VSIR WASF1 WASF2 WDR89 WIPF3 YBEY ZFPM2 ZNRF2
Column: 40104_2024_1016_MOESM24_ESM.xlsx-2_Mouse_specific_3D-Unnamed_3

Genes (319): AASDHPPT AASS ABHD12 ABHD17B ABHD3 ABI3BP ACER3 ACKR3 ACOT13 ADAM10 ADPGK AK2 AMIGO2 ANKRD55 ANKZF1 AP2M1 AP5Z1 ARF5 ARF6 ARHGDIA ARL15 ARMC8 ARRDC2 ASB4 ATP5F1C AZI2 BACH2 BBS10 BCAT1 BCL2 BCL2L15 BEND3 C12orf43 C15orf61 C3orf70 C9orf85 CALHM5 CBR4 CBX3 CCDC81 CD200 CD93 CDC40 CDC42SE2 CDC73 CDCP1 CDK1 CDKL1 CECR2 CEP85 CFAP65 CGGBP1 CH25H CHAT CHERP CHMP2B CHST10 CKAP2L CLHC1 CLN6 COASY COL22A1 CPQ CRTAP CRYBB1 CTSE CYB5A CYGB CYP24A1 CYTL1 DAG1 DALRD3 DBR1 DCAF7 DCDC2 DCK DDX55 DDX56 DGCR8 DNAAF4 DNAJA2 DNAJC10 DOC2B DRAM1 DRAM2 DTD1 DTYMK DUOXA2 DZIP1 EDF1 EIF2B1 ELAC1 ELOVL2 ERP44 EXOC8 F5 FAM180A FBXL4 FBXO8 FGF18 FLOT1 FRRS1 FYTTD1 GALE GALNT15 GALT GAREM2 GARRE1 GCN1 GCNT4 GDA GNG4 GSTK1 GTF2H3 HGD HMOX2 HNMT HNRNPA2B1 HNRNPH3 HOXA13 HOXA7 HUNK IL17RA IL1RN ING2 INPP5F IRF8 ITPKB KAT7 KBTBD11 KBTBD3 KCNIP2 KCNJ1 KCNK5 KDM8 KHDRBS3 KNSTRN KRT23 LAMTOR1 LAP3 LCLAT1 LHFPL2 LRAT LRPAP1 LRRC75A MACO1 MACROH2A2 MARCHF2 MCAM MDH1 MESD MIPEP MKKS MMD MPC2 MRPL15 MRPL33 MRPL48 MSANTD2 MTIF2 MYO6 N4BP2L1 NAXD NCAPG NCLN NDRG3 NDUFAF3 NDUFB9 NECAB1 NECAP1 NECTIN3 NEFH NEMF NGLY1 NIPSNAP2 NR1D2 OLFML2A OLFML2B PATZ1 PCYOX1L PDXK PEAK1 PECR PGLS PHF12 PHLDA3 PIANP PIF1 PIGL PITHD1 PLEKHA6 PLEKHA8 PLPPR1 PM20D2 PMPCA PODXL POMT1 PPCDC PPOX PRCP PRDX6 PRRX2 PRSS35 PSD4 PSMC1 PTAFR PTGER2 RAB8B RABL3 RAD23B RASSF1 RASSF8 RB1 RBCK1 RBM8A RCL1 RCSD1 RELL2 RHBDL3 RPL26 RPL30 RPL37 RPL5 RPLP0 RPS18 RPS27A RUBCN RWDD4 S1PR3 SCPEP1 SDF2L1 SEC11A SELENOO SERPING1 SFN SGPP1 SH3BP2 SH3D19 SHISA8 SIGMAR1 SIRT6 SLC22A15 SLC31A2 SLC35A5 SLC35E1 SLC39A10 SLC43A3 SLC9A8 SMIM15 SMIM7 SMTNL1 SNRNP27 SOX9 SPRTN SRD5A1 SREK1IP1 SRRD SRRM1 SST ST3GAL6 STRA8 SUCLG2 SUMO2 SWI5 TAB1 TAF11 TAGLN2 TANK TAPBPL TBCA TBCCD1 TCEA1 TDP2 TEDC2 TFIP11 THRAP3 THY1 TIMM10 TLNRD1 TLR5 TM6SF1 TMEM169 TMEM183A TMEM230 TMEM38A TMPPE TNFAIP8 TPM1 TRAF2 TRAIP TRAPPC11 TRIP4 TSLIG3B TSPAN15 TTLL12 TYSND1 UBE2I UPK3A VCAM1 VCPKMT VPS11 VPS26C VPS52 VRTN VSIR WASF1 WASF2 WDPCP WDR89 WIPF3 YBEY YWHAZ ZBTB7C ZBTB8B ZC3H11D ZFP36L1 ZFPM2 ZNF341 ZNRF2
Column: 40104_2024_1016_MOESM24_ESM.xlsx-2_Mouse_specific_3D-Unnamed_4

Genes (126): ADORA3 AK3 ALDH8A1 ANAPC5 ANKRD49 ARL4A ASAH1 ATG12 BARX2 BAZ1B C11orf58 C15orf40 CACFD1 CALD1 CD2AP CD44 CDC37L1 CEP44 CHRDL2 CLMN CLUH CNTFR CPLX2 CTSC CXCR4 DCTN3 DCTN4 DIPK1C DYNLRB1 EED EFNA1 EGR3 EIF4ENIF1 EMP2 ERCC4 ETV6 FAM185A FBXL22 FBXO28 FGF4 FRG1 GAS7 GDF10 GLG1 GLRX5 GNA13 GPX7 HABP2 HACD1 HEY2 HSD17B12 IL18RAP IL20RA KATNBL1 LARP4B LDHD LRRFIP2 MAPK15 METRNL MISO1 MLXIPL MORN5 MRE11 MRPL16 N4BP3 NCF4 NDFIP1 NDUFA8 NHSL3 NMUR1 NT5C3A NUP160 OXTR PARG PARP11 PAX9 PCCB PCNP PDGFB PEX11A PFDN4 PIGW PITX3 PLIN1 PRDM10 PTGER4 RAB25 RASSF10 RCAN1 REC114 RILPL1 RILPL2 RLIG1 RNF14 RNF152 RPP25L RPS6KL1 RSL24D1 SCAF8 SCG5 SENP7 SLC25A29 SLC25A47 SLX4IP SMOX SMPD3 SOAT1 SOWAHB SRSF5 ST8SIA4 STEAP4 STX3 STXBP4 STXBP6 TAB2 TMED2 TMEM168 TNFAIP3 TOLLIP TRDMT1 TRMT10C TSEN15 TSR1 TSSC4 WDR93 ZNF516
Column: 40104_2024_1016_MOESM24_ESM.xlsx-3_127common3D-Unnamed_2; 40104_2024_1016_MOESM24_ESM.xlsx-4_common_DE_3D-Unnamed_2

Paper: PMC11064361 (part 2 of 2)
